Paper: PMC7079235
Gene lists read by software from the paper's tables and supplementary files (Rummagene). Names were converted to human gene symbols, whatever the organism studied; row order is not kept.

Column: EJI-50-363.nxml--Unnamed_0
Caption: and molecules involved in cell migration was measured using microarrays is reported in Table **3**  Genes coding for chemokine receptors, chemokines, and molecules involved in migration in CD28+CD57−, DP, DN, and CD28−CD57+ CD8+ T cellsCCR5CXCR5CCR4CCR7CCRL2CXCR3CCR2CXCR6CXCL16GPR183SEMA4A
Genes (11): CXCR3 CCR2 CCR7 CCR5 CXCL16 CXCR6 CXCR5 GPR183 SEMA4A CCR4 CCRL2

Column: EJI-50-363.nxml--DNA_repair_genes
Genes (10): POLH PDE6G NME4 IMPDH2 POLI POLR1C CSTF3 RALA FANCC LIG1
